Paper: PMC7072412
Source: Rummagene, which extracts columns of genes from supplementary tables. Genes are given as human symbols even where the study used another organism, and not in the table's order.

Column: cells-09-00368.nxml--UP_in_F-DHJ
Caption: secreted factor transcripts, in which their levels distinguish fibroblasts from MSCs (Figure 7C,D and **Table 4**)  Transcripts related to the tissue skeleton, in which differential expressions distinguish the “fibroblast” and mesenchymal stem cell or “MSC” groups. This transcript list was extracted from microarray data using fold-change >2 and p < 0.05 as inclusion parameters. The transcript signature with predominant expression in the “fibroblast” group concerned 424 probe sets corresponding to transcripts directly involved in the tissue skeleton structure, comprising 145 transcripts related to ECM, 63 focal adhesion point transcripts, 68 cytoskeleton transcripts, 4 LINC complex transcripts, and 12 nucleoskeleton transcripts. The transcript signature with predominant expression in the “MSC” group concerned 241 probe sets corresponding to transcripts directly involved in the tissue skeleton structure, comprising 53 transcripts related to ECM, 63 focal adhesion point transcripts, 52 cytoskeleton transcripts, 2 LINC complex transcripts, and 7 nucleoskeleton transcripts. In addition, transcripts encoding soluble factors were found in both signatures, respectively 132 and 79 for the “fibroblast” and “MSC” groupsGene SymbolADAM19ADAMTS12ADAMTS3ADAMTS6CLUCOL27A1COL4A5COL7A1CRISPLD1CTSCDYNC1H1EDIL3EGFLAMFBN2IBSPIGF2BP1IGF2BP3KAL1LTBP1MMP16NESPLATPLAUPLAURPRG4RARRES1SMOC1SRGNTFPI2TGFB2TGM2THSD4TNFAIP3TNFAIP6ANK3ARAP3ARHGAP28ARHGAP6ARHGDIBARHGEF3BAIAP2L1CASP8CC2D2ADMDDNAH14DNALI1DNMBPEML4ENC1FGD6FRMD4AFRMD5GPHNKIF13BKIF21AMAST4MTMR1MYOCDOSBPL10PSTPIP2RAB3IPRHOFRNF128SHROOM2TNIKTTLL12TTLL4ACTG2AKAP12ARHGAP22CD9CSPG4DLC1DPP4DSG2EFNA5EFNB2EGFRFERMT1G3BP1G3BP2HMGA1HMGA2ICAM1ICAM2IQGAP1ITGA10ITGA2ITGB3LIMS3PAK1PCDH10PCDH7PCDH9PHLDB2PPFIBP1PROCRPTPN12SVILTEKTSPAN14TSPAN5VCAM1NUP155NUP35LAMA1LAMB1NASPTMPOAFPANGPTL4AREGBMP4CA2CCL2CCL20CCL7CFHCFHR1CHI3L1CMTM8CPA4CXCL1CXCL2CXCL3CXCL5CXCL6DNAJC9DPYSL3EGFELFN2EREGFGF5GDF5HBEGFHGFIL11IL1AIL1BIL33IL6STIL8INHBALIFLRRC17NLGN4YNUCB2PDGFAPDPNPLBD1POP1PRSS3PTGER2PTGER4QSOX2RAMP1RBP4SEMA3ASEMA7ASERPINB9SERPIND1SIPA1L3SNCASORDSTYXTFPITSLPWNT5AWNT7B
Genes (212): KIFC1, NCAPG, IL17RD, STMN3, STMN1, DPT, THBD, IL27RA, TNS3, DOCK2, NUSAP1, SPAG5, OSBPL3, OLFM1, KIF20B, CXCL14, KIF2C, GPR161, MCAM, KIF20A, CTSK, WNT5B, OLFML2B, CEP152, FMN1, CDH10, NUDT1, DCLK2, TSPAN2, IL13RA2, TPM1, C1QTNF3, MYO5A, DNM1, IGF2BP3, EFNB3, WFDC1, HAUS8, H4C11, PTK7, SLC7A11, RHOU, CAPN5, EMILIN2, VIM, NEK2, NRG1, IL11RA, RAC2, COL10A1, SLIT2, OSBPL6, TGFB1, NCAPD2, PTN, TNC, THBS1, PSG3, PRC1, FGFR2, CENPN, KIF18A, FNBP1L, HBEGF, GPR68, CPAP, CPXM2, FBLN5, FBLIM1, SORBS1, ACTC1, MDC1, NOX4, FRMD5, CTHRC1, FGF13, FMN2, GPRC5B, NCAPG2, HSPB7, SPON2, KIF22, TPX2, DKK1, OLFML3, NUF2, SGCD, APC, CRISPLD2, CDK5RAP2, IGFBP3, LMNB1, AURKA, MYLK, PDGFC, CSRP2, PTGER2, TSPAN18, NOG, MMP12, AURKB, LPXN, AMPH, TGFA, PSG2, KALRN, PSG6, GREM2, BIRC5, KIF23, ENPP1, NCAM1, GRP, MMP3, DAPK2, FGFR3, KIF15, DOCK10, DKK2, WIPF1, ANLN, KANK4, SGCG, ITGA2, GPR137C, NCAPD3, PLEK2, ABLIM3, CENPM, DOCK4, CNTRL, TMPO, KIF18B, SDC3, EMCN, PTGDS, PARVB, TLN2, CENPH, TGFBR1, RSPO3, PODXL, KIF4A, GAS2L3, CENPE, COL13A1, ANGPTL2, PSG9, ARHGAP11A, ADD2, ARHGAP19, RNF128, TSPAN13, OGN, MYO10, KIF11, EFNB2, THY1, CENPK, RACGAP1, PSG1, HIP1, PSG5, CST6, CENPF, HMCN1, FRAS1, LBR, COL8A2, DIXDC1, NCAPH, CENPA, KNTC1, IL7R, ARHGAP22, AKAP7, GAL, CEP55, NFASC, GPC4, CENPQ, BAIAP2, ITGA11, EPB41L3, MXRA5, CD44, OAS2, GPR85, SLC8A1, SDC1, CXCL12, ANGPT1, APBB1IP, TIPE1, IGFBPL1, CCL5, CENPO, FKBP1A, DLX2, FRMD3, LAYN, H2AX, KIF14, FHOD3, ARHGDIB, CENPI, GCNT1, CENPL, ABTB2, MFAP2, NTNG1, PCDH18

Column: cells-09-00368.nxml--Unnamed_6
Genes (168): RHOF, CLU, SHROOM2, HMGA1, SIPA1L3, MAST4, DMD, ARHGAP6, PRG4, SNCA, PPFIBP1, VCAM1, EREG, CXCL1, ICAM2, CCL20, TEK, IQGAP1, PDGFA, HBEGF, HMGA2, ENC1, KIF13B, PTGER4, THSD4, ELFN2, PDPN, PLBD1, FBN2, PROCR, ARHGEF3, NUP155, ADAM19, TSLP, WNT7B, LAMA1, ADAMTS6, CASP8, COL7A1, MYOCD, ITGA10, IL11, STYX, EGFLAM, TNFAIP6, HGF, PRSS3, GDF5, COL4A5, SEMA7A, ANOS1, TSPAN14, POP1, PCDH9, MMP16, FGF5, EDIL3, TGFB2, ARHGAP22, IL33, PLAU, FGD6, EFNB2, NUCB2, ITGB3, ANK3, PLAT, CPA4, NLGN4Y, PTPN12, PCDH10, EFNA5, PAK1, CCL7, SRGN, ICAM1, LTBP1, LRRC17, SEMA3A, INHBA, RBP4, LIF, PCDH7, BMP4, AFP, PTGER2, CXCL6, AREG, DLC1, CFH, IL1A, WNT5A, NUP35, CXCL5, CXCL8, DNAJC9, RAMP1, G3BP2, ITGA2, NES, PSTPIP2, CMTM8, IGF2BP3, DNALI1, IL1B, DYNC1H1, NASP, LAMB1, CCL2, BAIAP2L1, MTMR1, TTLL4, ACTG2, TTLL12, ARAP3, CHI3L1, RNF128, EGFR, SVIL, SORD, SERPINB9, CC2D2A, TNIK, CTSC, ARHGDIB, CD9, ANGPTL4, TSPAN5, ADAMTS12, FERMT1, TMPO, CSPG4, TFPI2, EGF, RARRES1, DNMBP, RAB3IP, DPYSL3, DSG2, DNAH14, CXCL2, KIF21A, PLAUR, IL6ST, FRMD4A, ARHGAP28, DPP4, LIMS3, TFPI, OSBPL10, IBSP, CXCL3, ADAMTS3, FRMD5, SERPIND1, AKAP12, COL27A1, QSOX2, GPHN, CRISPLD1, PHLDB2, TGM2, CA2, SMOC1, G3BP1, IGF2BP1, TNFAIP3, EML4

Column: cells-09-00368.nxml--UP_in_MSCs
Genes (277): ANK2, RELN, TNC, SNTA1, TSPAN4, LY96, PODXL, ABLIM1, COL4A2, RSPO3, IL7R, NUPR1, TLE2, TNS1, SVEP1, CTSD, SHROOM3, TSHZ2, ASPN, PAM, TPM1, ALDOC, MMP1, WFDC1, MXRA5, ENPP2, KITLG, IGF1, CXXC5, TRIB2, SPAG4, ITGA9, IL18, PSAP, H2BC21, NRN1, PTGIR, SORBS1, ECM2, NLGN1, IL7, ADD2, CTSZ, FGL2, VWA5A, CPM, EMCN, PSG9, GPC1, PSG1, PTHLH, PARVA, COL4A4, OLFM1, HIP1, DPT, HAPLN3, PTK7, GREM2, GRN, FBLN5, ENO2, MAP2K2, FGF7, NRG1, PCDH18, STOM, LMO7, BMPER, TNFSF4, CRIP2, COL8A2, H2AC6, SGCG, MXRA8, DDR1, F3, DPP7, AXIN2, MYLIP, EFEMP2, CTSO, ECM1, FRMD3, MGP, COMP, SOST, ITGB2, MFAP4, A1BG, PTGFR, PDGFD, PARVB, CSTA, PINK1, TSPAN18, PSG2, ADAMTS5, TGFB1, CST6, DIXDC1, PTGER3, CLEC3B, LIMS2, TNNC1, RARRES2, ITGBL1, CCN2, PRELP, CBLN3, MFAP5, DCN, PSG4, IGFBP6, SYNPO, IGFBP2, DAB2, ACAN, RCAN1, ACKR3, PSG5, HTRA1, PCDHB10, SFRP2, FBLN2, NBL1, PSG3, CPXM2, C1QTNF3, CXCL12, B4GALT1, POSTN, CREG1, STC1, SDC2, GPC4, LAYN, ADM, IGFBP3, SACK1H, IL20RB, PROS1, ACTC1, GRP, HIP1R, SEPTIN8, MAP1LC3B, SLIT3, PCDHB2, CDH10, EFNB3, PGF, NUCB1, FNDC1, THBS1, STC2, CPE, ANGPTL2, F8, GHR, CTSH, MXRA7, INHBB, TNFSF9, FHL1, ITGA11, PSG7, FGFR3, FAM20C, SLC7A11, PTGDS, LDB3, SEMA6D, LAMA2, IL6R, ADAMTS2, LAMB2, BMP6, CERT1, MYO1D, CST3, LUM, KIT, TGFA, FGF13, RCAN3, COL15A1, NOG, CDC42EP5, CLEC2B, MMP3, CTSA, COL10A1, SDC3, CTSF, SNTB1, TNXB, CXCL14, ARHGDIA, PCDHB16, PCOLCE2, FRAS1, P4HB, VIT, H2AC25, SCARF2, SYNE1, SORBS2, HAPLN1, TSPAN2, TIMP3, MFGE8, GBA1, FGFR2, NFASC, LAMA4, SULF2, SYNPO2, HMCN1, EDN1, CKB, DKK3, SECTM1, CES1, CCN5, MYH2, FMOD, SERPING1, OSBPL5, IL1R1, MYL9, BGN, ITGA8, CFD, RCAN2, JMY, FGF9, CYS1, IGFBP5, ITGA6, FGF2, SWAP70, PTGIS, DKK1, CDH6, SGCD, LEP, PSG6, IL11RA, CDON, FNBP1, FLOT1, FBLN1, MAP1LC3A, EN1, EFEMP1, ADAM33, PPFIBP2, ELN, EEF1A1, ITGB8, MFAP3L, MASP1, SFRP1, IGFBPL1, LMCD1, IL21R, ANG, COL12A1, CRISPLD2, MMP12, MUC1, H2BC5, EPB41L3, PODN, SULF1, MYLK
